Paper: PMC8283058
Gene lists read by software from the paper's tables and supplementary files (Rummagene). Names were converted to human gene symbols, whatever the organism studied; row order is not kept.

Column: sj-docx-1-tam-10.1177_17588359211028492.docx-2-Name
Caption: sj-docx-1-tam-10.1177_17588359211028492 – Supplemental material for Characterization of circulating tumor cells in early breast cancer patients receiving neoadjuvant chemotherapy  Click here for additional data file
Genes (12): KRT19 PGR ESR1 CD44 CD68 CD24 PTPRC ABCC5 MUC1 ERCC1 KRT18 ABCC4

Column: sj-docx-1-tam-10.1177_17588359211028492.docx-2-Assay
Genes (20): ABCB1 ACTB ERCC1 KRT19 CD68 ERBB2 CD24 EPCAM ABCC2 ABCC5 ABCC1 ABCC10 PGR MUC1 KRT18 CD44 ABCC4 ESR1 SCGB2A2 PTPRC
